Paper: PMC8300308
Source: Rummagene, which extracts columns of genes from supplementary tables. Genes are given as human symbols even where the study used another organism, and not in the table's order.

Column: animals-11-02058.nxml--Genes
Caption: effect of any treatment on expression of TLR4, MyD88, and TRAF6 (p > 0.05; **Table 3**)  Expression of measured genes of control explants before incubation, control explants after 4 h of incubation, and explants incubated for 4 h with 1, 5, and 10 µg/mL LPS. Values are fold changes expressed relative to the control explants before incubation (Control, 0 h). n = 5 animalsTLR2TLR4MyD88TRAF6NFKB1TNF-αIL1BIL6CXCL8MMP2MMP9
Genes (9): CXCL8, IL1B, IL6, MMP2, MMP9, NFKB1, TLR2, TLR4, TRAF6
